Paper: PMC9719515
Gene lists read by software from the paper's tables and supplementary files (Rummagene). Names were converted to human gene symbols, whatever the organism studied; row order is not kept.

Column: 41467_2022_35230_MOESM4_ESM.xlsx-Fig_3g-qRT-PCR_analyses_HEK293-WT_and_HEK293-4A_cells
Genes (8): EGR2, FOS, FOSB, GADD45B, HSP90AA1, HSP90AB1, JUNB, TBP

Column: 41467_2022_35230_MOESM4_ESM.xlsx-Fig_8h-qRT-PCR_analyses
Genes (5): EGR1, EGR2, FOS, FOSB, TRIB1
